Source: Rummagene, which extracts columns of genes from supplementary tables. Genes are given as human symbols even where the study used another organism, and not in the table's order.

Genes (9): ANKRD2 CAMTA1 CMBL FEZ2 GINS3 IFIT1 NINJ2 PSMD8 SORT1
Column: 13539_2011_Article_21.nxml--Gene_symbol
Caption: mRNA gene expression sets we call the muscle testosterone response (MTR) gene signature (Table **3**)  Muscle testosterone response gene signatureGINS3CAMTA1CMBLNINJ2IFIT1noneFEZ2PSMD8SORT1ANKRD2

Paper: PMC3063869
